Paper: PMC7896128
Source: Rummagene, which extracts columns of genes from supplementary tables. Genes are given as human symbols even where the study used another organism, and not in the table's order.

Column: mmc2.xlsx-Table_S2-Table_S2_Genes_downregulated_at_24_h_by_1B3_in_all_six_cell_lines
Caption: led to 141 DE genes in all six tumor cell lines at 24 h (**Table S2**)  Document S2. Tables S2–S8
Genes (136): LRRC8A, DAZAP2, KIRREL1, SYNRG, ALDH9A1, ZDHHC18, WDR82, DDAH1, PDE3A, CDC50A, NSF, FAM168B, PIP4K2C, PAK4, EML4, ERBIN, PHLDA2, STARD7, MCL1, PTK2, MTA2, FCHSD2, HEG1, SLC35D1, BOD1, CCDC28A, FAF2, SELENON, WDFY2, MSANTD3, SLC30A1, DERA, YWHAZ, RUSC1, DENND11, CDK6, ARPC2, PLEKHB2, PCBD1, MPP2, HPRT1, FAM20B, ATP8B2, TUFM, NT5E, AP2M1, HYOU1, HNRNPUL2, MED21, COPRS, NET1, MARCKSL1, STMN1, ZMAT3, KRAS, AP5M1, GNPDA1, ST3GAL5, ATP5PB, WSB2, ERMP1, IWS1, GABPA, COPS3, SEC31A, DCAF7, INPPL1, SSRP1, IDS, LARS2, ANKRD13A, NUDT21, SMPD1, POLE3, DPY19L1, PDPK1, CCNJ, SINHCAF, DMAC2, SHMT2, SCP2, SLC29A3, AGPAT1, TRAK2, FOCAD, EIF4B, ST3GAL4, UBP1, AIMP2, TRAFD1, SFXN1, SLC7A5, CNOT6, RAB11FIP5, TGFBR3, KIAA1191, AREL1, KANK2, C1QBP, SEC61A1, PPTC7, CCND1, SIPA1L2, MAX, ETS1, GALNT13, ELMO2, ARPC5, ACSS2, CTDSP2, IGSF3, DCTN5, KIF1B, ARHGAP19, USP39, CLSTN1, HACD2, TXLNA, ARF3, NCEH1, BCAT2, FOXRED2, PITPNB, SLC35D2, SLC23A2, MPST, TNFRSF21, CRKL, GALNT1, SLC30A7, POLR1F, UBE2L6, CBFB, ALKBH5, DHCR24, NUP50

Column: mmc2.xlsx-Table_S3-Table_S3_Genes_regulated_at_24_h_by_1B3_in_at_least_three_cell_lines
Caption: led to 141 DE genes in all six tumor cell lines at 24 h (**Table S2**)  Document S2. Tables S2–S8
Genes (496): BCL2L2, UNG, ZCCHC10, DESI1, GPC6, FCHSD2, FAT4, SCAMP1, PLD6, IFIT3, TOMM20, STRADB, HPRT1, KIF14, SLC35D1, KIDINS220, LSM14B, IL17RD, GRB7, DUSP7, PIGA, PNRC2, RBM10, ALDH9A1, KIRREL1, HEG1, TNFSF9, MAP4K5, FAM168B, YAP1, ZMAT3, FAM227A, TAPT1, C11orf24, CTDSP2, MRPS18B, SULF2, CAPN15, PHACTR2, TLNRD1, PAK4, HK2, PSEN1, FOXN2, GNPDA1, AREL1, SHISAL1, SCP2, GALNT2, SLC23A2, PITHD1, SLC7A5, AP2M1, RGS2, SERINC2, KRAS, EBF1, MYB, GBE1, CADM1, ZNF138, DOCK10, ADGRL2, PIP4K2C, CHST14, RNF146, TNFRSF21, SREK1IP1, DAZAP2, PARD6A, STARD7, KLHL9, DENND11, UBP1, ABCB10, RFLNB, CDK2, CYTH1, RFWD3, DYNLL2, GFPT1, ACSS2, MED21, MPST, PAG1, YOD1, WDR82, CPNE3, ARHGAP19, AGPAT1, ZBTB5, DENND2B, RAB11FIP5, HNRNPUL2, CCNDBP1, PHLPP2, LUZP1, LRRC40, CLBA1, GPRC5B, IDH2, SLC35G1, GREB1, KIF1B, HFE, RUSC2, RBBP5, GLO1, SMG6, TNIK, CFAP69, SAPCD2, DPM3, NUP50, MAP7D1, PPP1R26, UBALD2, MSANTD3, CDCA7L, UTP18, RNF2, C2orf69, IL6R, SEPTIN3, CA12, SENP1, GNAI3, LEF1, YWHAZ, SQSTM1, CCDC149, EML4, PITPNB, ERRFI1, TMEM216, PPM1F, HHAT, HELLS, UNC119B, GDF11, GCH1, R3HDM1, STMN1, RUMY1, CHCHD5, NR6A1, ANKRD13A, ENOX2, NAGA, RUMY4, SLC2A3, KANK2, IGSF3, GALNT14, SLC30A7, PXK, ADCY9, ATP5PB, ELK3, SLC25A15, NUDT15, EXOSC3, NHSL3, NCEH1, GPR146, SEC31A, SFXN1, ETV1, DPY19L1, COPS3, DELE1, PCYOX1L, ASAP3, ENDOD1, RTN4RL2, SEC61A1, SLC26A2, PSMB8, NSF, ARPC5, NEIL2, CNOT6, HELZ, GALNT1, PRR14L, HMGB1, NUDT3, MAX, LMLN, SLC45A3, TRIM62, ST3GAL4, EIF4B, LMNB2, IDS, PLAUR, CCDC28A, NSD2, AGFG1, IRF1, MYADM, ENPP4, PSRC1, CAPRIN1, PXYLP1, IWS1, MTA2, TGFBR3, TMEM164, COPRS, GNL3L, BOD1, PRNP, AKR1C3, CBFB, ABI2, WDR6, ACSS3, LRRC8A, RSF1, NOTCH2, BRPF3, CHML, RPS17, SGMS1, CCND1, NT5DC3, PRKCA, HACD2, GALNT13, PHLDA2, KPNA5, SORL1, TXLNA, PIK3R1, TMEM135, ARHGEF12, NIPA1, CLSTN1, APPL1, RUFY2, LIN28B, POLE3, MORC4, ARF3, STING1, MMP1, SPRING1, CCSER2, SLC18B1, RCAN3, PLSCR1, USP39, CRKL, ATP8B2, C1QBP, CASP2, SHMT2, CMTM4, UBE2L6, FBXW2, DICER1, SPECC1L, GPR137C, DLX1, CROT, TPRG1L, PDE3A, SLC20A2, CPEB2, MYLK, SLC30A1, TK2, MRPL19, PCBD1, AFF4, BCAT2, UBE2Z, F2RL1, ZNF710, ERMP1, HACE1, ERBIN, KLHL2, TRIP6, KDM5C, ACOT8, APH1B, SESN3, ARPC2, PLS3, PTPN9, LAMC1, DDAH1, WDR5, DCAF4, CDC42EP2, TRAK2, BCAR1, ORAI1, PTK2, EFNA4, EXTL2, C18orf54, RGL1, POLR1F, PCBP1, FOXRED2, KIAA1191, SLC30A4, CBX6, DERA, TMPPE, ENTPD7, TOR4A, WWC3, FRAT2, NECAP2, TYW3, ASF1B, NR2F6, GOLPH3, TPP1, PM20D2, DHCR24, ZNF512B, SREBF2, CCNA2, FAF2, PODXL, SLC29A3, SSRP1, FKBP9, C17orf58, SYNM, CBL, ELMO2, R3HDM4, MDM2, MCM2, STARD3, GSR, LARS2, RPS6KB2, CCNJ, ENTPD4, ZDHHC18, CEP41, CLN6, ID3, SLC35D2, PEX11B, SINHCAF, HSBP1, SLC39A10, INO80C, PLCD3, GPR176, PPTC7, ALKBH5, DNAJC3, PITPNA, CTXN1, SERPINE1, TRAFD1, TP53INP1, ATP6V1B2, PDPK1, CDKL5, ZC3H7B, GABPB1, B4GALNT1, SCAMP4, NUDT21, PDGFRB, RBFOX2, SRP54, PUDP, TGM2, MAPK8, LPCAT1, NEFH, LZTFL1, GABPA, TBL1XR1, CCP110, WDR48, NET1, PTPA, SAMD15, SEC22C, SELENON, MOSPD2, ZNF365, TCTN2, TSPAN14, TAF4B, GLYCTK, TUFM, CDC50A, RNF168, TEF, ST3GAL5, POM121C, SFT2D2, HYOU1, RAB5B, DCTN5, RNF44, SMPD1, GBA2, HBP1, DGKH, AP5M1, OSMR, RC3H2, PTTG1IP, LOX, DYNC2LI1, WSB2, UBFD1, HP1BP3, SOS2, PHF19, CFAP263, XPNPEP1, SS18, LAMC2, MARCKSL1, MAP3K3, QDPR, MCL1, PLEKHB2, CHIC1, CASP9, SDE2, KDM7A, DCAF7, PDCD4, NT5E, FAM114A2, SIPA1L2, INPPL1, MARF1, CREBBP, OSCP1, ROR1, SLC19A2, DUSP16, APOL6, ZNF395, DDB1, RBM8A, SPATA2, VAMP8, JADE3, HSPA13, MAGI3, AKAP12, TIMP4, RUMY2, TMEM250, AIMP2, LMBR1L, ABCA1, FAM20B, GLYR1, MEX3C, MDC1, PAFAH2, MPP2, PTPN3, TLE5, PLAU, LATS2, IDH1, FBXW5, RHOU, LIAT1, DMAC2, CBX1, TMBIM1, RUSC1, CHEK1, ZNF618, SYNRG, CDK6, PDE4D, NCOA3, ETS1, C6orf120, LGR4, GPATCH11, ARHGAP29, FOCAD, WDFY2

Column: mmc2.xlsx-Table_S4-Table_S4_Genes_regulated_at_72_h_by_1B3_in_at_least_three_cell_lines
Caption: led to 141 DE genes in all six tumor cell lines at 24 h (**Table S2**)  Document S2. Tables S2–S8
Genes (341): PTK7, TGM2, WSB2, ZC3H7B, AGPAT1, HACD2, UBE2S, DUSP9, TRIP6, CRKL, RBM8A, PM20D2, AASS, UHRF1, CLSTN1, CDKN1A, COL1A1, FKBP9, TOMM20, KRAS, CDK6, RSPH1, NUDT21, CBX6, HYOU1, IL11, SCP2, ERMP1, RUSC1, SLC7A5, CDT1, LRRC8A, PITPNM1, LPAR1, NUDT15, RUMY2, PCBD1, TMC7, IFI44, LRRC73, TNFRSF21, ADARB1, SOX18, STMN1, TUBA1A, PHLDA2, NUDT3, CDCA4, TXNIP, CBX1, CRIM1, MCM6, SPACA9, NUP50, SLC35D2, PHF19, BLM, CCNJ, STARD7, ANTXR1, PLAU, TK1, FSCN1, CCDC80, PITPNB, FAM114A1, MCM7, SEC61A1, MCL1, IFITM2, CCDC28A, GINS2, CDK1, POLE3, HBP1, KIAA1191, MMP1, SERPINI1, SPX, PDE3A, FLNC, DNAAF11, LMNB1, MTA2, FAT3, HNRNPUL2, MYBL2, ATOH8, INPPL1, ARHGAP19, SORL1, DOCK10, ACOT8, SLC45A3, TEAD4, PIK3R3, FBXW5, RTN4RL2, DDAH1, CXCL8, STRADB, COPRS, ST3GAL5, DENND6B, IFITM3, YWHAZ, APOL1, ADCY9, SELENON, SAPCD2, SLC30A7, NAPRT, DNAH1, DUT, SEMA6B, TMPO, HR, ELK3, DUSP7, ST3GAL4, PIK3IP1, NAGA, CHML, CNOT6, PODXL, ITGB8, PSMB8, ETS1, TYMS, RGL1, TOR4A, EFCAB6, USP39, ESAM, TONSL, TPRG1L, MXD4, PAK4, TPP1, PALM3, OAS3, RUMY4, RAB11FIP5, ATP8B2, SLC39A10, DNAI4, LRRIQ1, COL3A1, DMAC2, KIF2C, OSMR, MCC, PRNP, CPXM1, CDC50A, SLC26A2, CDKN2B, CDK2, CFAP53, NABP1, DCAF7, IFITM10, IDH2, KANK2, PHACTR2, NOTCH2, AMDHD1, SMPD1, TGFBR3, PLCB2, SYNRG, AEBP1, PGF, SLC29A1, TNFSF15, SCARF2, MSANTD3, CDK4, SFXN1, ENDOD1, UBALD2, LMLN, IGFBP7, SINHCAF, BCAT2, AP2M1, PPP1R26, CTDSP2, HPRT1, GLYCTK, GPRC5B, B4GALNT1, UNG, HK2, TNFRSF1B, CD226, MCM5, TUFM, AXL, UBE2L6, CHST14, DUSP8, BOD1, TRIM8, GALNT13, MPST, NT5E, BBOF1, SHMT2, FAM20B, COPS3, ID1, ZMIZ1, AP3B2, MARCKSL1, PDPK1, LZTFL1, AK7, NCEH1, GPC1, DCTN5, AIMP2, MCM10, ZMAT3, HSBP1, NR2F6, TIMP3, EFNB3, MPP2, PTTG1IP, ATP5PB, HEG1, IGSF3, POLR1F, GABPB1, UBP1, CCND1, HGSNAT, PACSIN3, RFLNB, FAF2, ZNF618, CCNB2, GABPA, ZNF512B, PSRC1, SULF2, LRP4, KLF2, MYLK, APLN, HMGCL, RFWD3, SERINC2, PAG1, ANPEP, PIK3R1, CXCL2, DNAH5, GNPDA1, PAQR4, GFPT2, KREMEN2, CDC20, SSRP1, STING1, MAGEF1, GALNT1, TBX2, PDCD4, GLO1, EXTL2, FAT4, RRM2, DPY19L1, C1QBP, CYP1A1, FAM168B, CFAP263, DHCR24, ARHGAP11A, VSIR, RYR2, QPRT, NOTCH3, INO80C, OSCP1, VANGL1, GPR155, PKMYT1, ABCB10, SLC25A15, KIF1B, SPATA20, PKN3, SRGAP3, ALDH9A1, DENND2B, DNAH3, CCNA2, CDC45, ADCY3, RIN1, CDCA7L, HFE, C3, DAZAP2, ARPC5, RAD51, EML4, DYNC2LI1, NSD2, ARPC2, ASF1B, MDGA1, IFIT2, GSDMD, LMNB2, DKK1, LYRM9, KRT7, DNAH7, ADGRL2, MAD2L1, IL22RA1, OBSL1, ZDHHC18, EIF4B, POLD1, FOXRED2, CHEK1, FMNL1, THNSL1, OGFRL1, TLNRD1, CGNL1, FGD1, PRKN, NRBP2, SLC23A2, PLEKHB2

Column: mmc2.xlsx-Table_S5-Table_S5_Genes_regulated_at_24_h_by_1K1_in_at_least_three_cell_lines
Caption: led to 141 DE genes in all six tumor cell lines at 24 h (**Table S2**)  Document S2. Tables S2–S8
Genes (388): FJX1, UHMK1, DPM2, AXL, GNA11, GMNN, DUSP16, PIK3R3, GNAI2, GRK6, DICER1, PIP5K1C, IL11, PCLO, ZDHHC8, INTS1, SIPA1, RAB11B, CXCL2, CERS5, MRTFB, WDR18, FAM107B, TK1, PLEKHB1, CNPPD1, SCML2, SLC6A6, PSKH1, UBE2R2, KDM5C, CNBP, CCDC102A, PLXNA1, ENO2, SEPTIN9, GRIN2D, SLC35D1, IQSEC1, AKR1B10, BECN1, MGAT4A, PHKB, BOLA2B, ARID3B, DENND11, P3H4, DDX3Y, REXO1, WDR13, UBE2H, MANEAL, SPTAN1, RNF34, SBK1, TRAF7, KIAA1143, HFE, PRR7, CHST12, THOP1, NOA1, UNG, MEX3D, SLC35A4, SCML1, RAI1, YOD1, MDFIC, TBC1D2B, EMC1, UNKL, PHF8, KLHL15, SCAMP2, PHF5A, ARL6IP6, LAMTOR5, SYNE2, KLF16, IPO13, PLEKHM2, ATOH8, MOCS1, ZNRF1, ZBTB5, INHBA, UBE2Q1, TNFRSF19, FGFR1, NACC2, NALF2, ITGA5, AJUBA, E2F7, MYBL1, SYNGR3, CRTC1, TRIM65, EIF5A2, ETS2, PGAM1, SUV39H1, MOCS3, PLEKHA4, CNOT9, GRK2, DRAM1, BRD4, FAM3C, PIK3CD, POM121, SEMA3F, HS6ST1, ERCC2, AP1B1, IGSF8, SEMA6B, CCDC107, NAGPA, CHAF1A, COASY, SIPA1L3, EVI5L, HDGF, SYT11, NCS1, PNMA8A, PSMB8, LCOR, MAPK4, HOXA7, ZIC5, AIP, MINDY1, WDR46, TNFRSF12A, TCF19, ARHGAP17, GFPT2, AGPAT3, STX6, NCEH1, ALPK2, SEC61A1, P2RX4, SEL1L, DGKE, TMEM43, PHLPP2, SH3PXD2B, SCAF1, FKRP, MAP3K11, POLR2A, TGFBR3, CHPF, CAPRIN2, ARMC6, WNK2, SECTM1, LIAT1, PCOLCE2, ADD1, CHST11, ATG2A, TIMM29, DDX41, C12orf76, C2CD2, CXCL8, CDC25A, MOB3B, EGFR, SKIL, RNF38, PLOD1, DCLRE1C, FOSL1, AFTPH, SUCO, RPAP1, INHBB, ABHD17A, RELCH, ZMAT3, ROCK1, GFPT1, ATG4D, PXDC1, NCF2, SH3GL1, CENPB, STK40, MYO18A, CSNK1G2, PAPPA, DCP2, ANKRD46, PPP1R11, PXN, CXCL1, ATP13A3, DBNL, HMOX1, S100PBP, TOLLIP, DUSP7, LRP11, PTPRJ, C2orf69, SFXN5, DNAJB9, APRT, FNDC3A, SIX2, TBC1D17, SPOPL, KLHL28, CALD1, GPR180, TK2, PEMT, CES2, ENTREP3, RAB3GAP2, CCDC6, INTS5, SLC25A44, SH3BP1, EXTL3, UBP1, BTG3, URM1, PDE7A, MED15, TMEM245, TGFB1, EPAS1, MYD88, EPHA2, GIGYF2, CABLES1, EHD4, CASZ1, WDR24, OTUD5, ASB6, PRMT7, PKM, RUBCN, NDST1, HOMER1, CELSR2, LONRF1, THOC6, RAVER1, GATAD2A, FBXO6, ATP5IF1, TVP23B, PAK4, ARHGAP19, MGRN1, PFKM, TRNP1, LTBP3, STK36, KATNB1, ACO1, MTMR9, CCNG2, SKP2, MLLT1, NSMF, UXS1, RTN4RL2, SZRD1, ADAM19, EML3, UCK2, AMER1, DNAJC24, ACVR2A, ATP6V0E1, FARSA, AMOTL1, FEN1, ANKRD52, COP1, HSD17B12, WASF2, GRB10, ABCC1, FBXW7, FAM168B, ULK1, PNPLA6, GUCD1, SURF4, FLNB, RAB3IL1, PCNX3, GOLM2, UTRN, IL6R, PSMB2, CYBRD1, MGAT4B, EPN1, MORF4L1, ZFR, GXYLT1, TPRG1L, CIT, CDC34, DPM3, CAPN15, LMTK2, SOAT1, HNF4A, MMP24, CEMIP2, FDXR, DUS3L, ACOT8, ZC3HAV1L, SOCS3, TXNDC12, CMIP, COLEC12, PBXIP1, PPP4C, FBXL19, PRR12, SPTBN2, AP2B1, ARRB2, CLIP4, RDH10, SAPCD2, NFIC, RPS6KB2, TRABD, PCSK9, ACVR2B, RPS17, HIP1, RHOA, CDK4, DUSP3, IL17RC, MRPL34, YRDC, RARA, PARN, ZBTB39, RTL8B, KEAP1, PRTG, CTDSP2, HCFC1, SLC35B4, SEMA3B, OCEL1, SHISA5, RTL8A, C4orf46, RCC1, PLPP3, MAST3, ARL8A, C1orf116, PLCD3, CGN, RAB8B, PITHD1, CAP1, CTNND1, POM121C, ACTN4, RANBP3, MBD2, PFKFB2, MYADM, KPNA5, TRAPPC1, ABT1

Column: mmc2.xlsx-Table_S6-Table_S6_Genes_regulated_at_24_h_by_3A1_in_at_least_three_cell_lines
Caption: led to 141 DE genes in all six tumor cell lines at 24 h (**Table S2**)  Document S2. Tables S2–S8
Genes (191): CDK6, INTS1, PRRC2C, PTPMT1, CNDP2, SMAP1, SCML2, SNCA, EHBP1L1, PCNX3, PRR11, ISOC1, CTXN1, PTPN1, NSMF, ATP9A, CALU, HOXA3, CASKIN2, ESYT2, CENPQ, LONRF1, CYBRD1, CIC, GRK5, LRP3, CCND3, ARL4D, MSRB3, PTPN14, SSBP4, SERINC2, CHIC1, ITPRID2, HDGFL2, GPR161, CHPF, CKS1B, NTN1, ELOA, ZNF319, EPN1, AP3S2, TAPBP, PYGO2, RAB7A, MCFD2, PPP2R1B, CEP170B, PTPN23, BCL9L, WDR1, CHERP, SCAF1, NCOR2, PALM, MRPL33, GRWD1, G3BP2, CCND1, FBXW5, TAPT1, TEX261, FARP2, IQSEC1, CENPH, GXYLT1, RAI1, PLXNB2, NRBF2, BANF1, JAG1, MCRS1, WSB1, MAP1S, ABCC2, EPB41L1, LAMA5, NME1, ZNF362, ADAM19, FAM3C, WDR24, COMMD6, PIP4K2A, CLDN1, POFUT2, PCSK7, B3GNT9, VGF, FLNA, SIPA1L3, LLGL1, SRPRA, GSE1, BOD1, ZMIZ1, LRP5, UNC119B, MET, MBTPS1, LRRC8A, TOMM20, PLEKHG2, WWTR1, SLC19A1, TMEM64, GPSM1, GOPC, GPER1, RHOB, AMER1, TRUB2, MAPKAP1, ZNF140, GABPA, SYNGAP1, RHBDF2, FBXL12, MEX3D, CIRBP, NGRN, CRK, MAP3K11, TRMT2A, TMEM65, REXO1, FXR2, ASPNAT, TTYH3, AAMDC, CRIP2, RPTOR, SCRIB, SLC36A1, PLCD3, LZTFL1, TOR4A, DAB2IP, GAS2L1, KHNYN, YOD1, BCAR1, MGRN1, FBRS, ZFAND3, NSD2, FSCN1, POLR3G, H1-10, TTL, FAM32A, GPR137, PER2, DCP2, RAD54L2, AGRN, CYB5R3, PPDPF, TSC22D4, RRS1, PDCD6, SEL1L, FGFRL1, HELZ2, ZNF138, CYB5D1, CYRIB, VGLL4, ATP2A3, PLEC, DNMT3B, HR, E2F2, EEA1, TNRC18, ECE2, SBF1, DPYSL3, RBPJ, PDIA4, DICER1, SUSD1, SLC45A4, ZNHIT6, PBX1, TGFBR2, CIT, CLIP2, COL18A1, FASN

Column: mmc2.xlsx-Table_S8-Table_S8_Multiple_replicate_analysis_of_genes_regulated_at_24_h_by_1B3
Caption: led to 141 DE genes in all six tumor cell lines at 24 h (**Table S2**)  Document S2. Tables S2–S8
Genes (515): CDK6, HBP1, MAPK8, HHAT, KANK2, YWHAZ, TNFRSF21, ZNF618, PAG1, FOCAD, IL11, LUZP1, SEPTIN3, CCDC28A, ZNF365, TPP1, CCNJ, MPZL3, PHETA2, CCDC40, LIPT1, DERA, ERBIN, FANCE, FAXDC2, NRIP3, GALNT14, CDC45, FAM168B, TTLL3, MPP2, FOXN2, IRF1, KPNA5, SPATA7, PLEKHA8, ELOVL7, KLHL8, PPM1F, TRIB2, DLX1, TBL1XR1, GNAI3, ZNF138, ANKRD13A, CMTM4, DOCK10, PNRC2, EML4, DUSP7, REEP2, RGL1, KRAS, RNF2, TMEM164, EBF1, ZNF680, APPL1, BEND7, GLIPR2, LRRC8C, SEC31A, PLAUR, AKR1C3, SSRP1, ENDOD1, SS18, ETS1, PMAIP1, CDC50A, DPM3, PCYOX1L, PTPN9, SINHCAF, DYNLL2, DZANK1, CLN6, RAB5B, ZNF395, FBXL2, MSANTD3, CDS1, PRXL2C, LAMC2, ST3GAL4, C11orf24, HK2, TRAFD1, DCAF4, BCAT2, BNC2, COPS3, GPC6, CBL, NGFR, PXK, GPR146, STAMBPL1, ADCY9, KCNMA1, R3HDM4, MYH3, MORN1, GNPDA1, MORC4, HEG1, LPCAT1, GPC2, C18orf54, MORN4, MYB, FAF2, HSPA13, PITPNB, STRADB, NAP1L5, PSRC1, PTK2, SLC16A9, ST3GAL5, BCL2L2, RNF146, TK2, GABPB1, MAP3K3, CFAP263, FBXW2, NUDT21, MCL1, PLEKHB2, DDAH1, CGNL1, CTDSP2, DAZAP2, LRP4, TMEM135, ARRB1, TRIM62, KDM7A, SEC61A1, HYOU1, DENND2C, NUDT3, FHAD1, SOS2, TXLNA, DENND11, FIBCD1, PSMB8, PIGA, PARD6A, PAK4, SPEF2, LMBR1L, SAMD15, R3HDM1, JADE3, IL22RA1, MPZ, DNAI4, SMPD1, INAVA, KIF1B, SPX, GDF11, IL18R1, RUMY2, POLR1F, PAFAH2, DHCR24, CNKSR2, RTN4RL2, UBALD2, CCND1, NUDT4, ANGPTL2, TAF4B, RC3H2, ZC3H7B, HELZ, F2RL1, GREB1, PTCH1, CEP41, DCTN5, NUDT2, HFE, CHCHD5, WDR48, GFPT1, S1PR2, ETV1, HSBP1, WDR82, NT5DC3, SPATA2, SREK1IP1, ERFE, ARPC2, VAV3, DYNC2LI1, SLC39A10, SOX5, SORL1, SLC35D2, FAM229A, NEIL2, PLD6, LPAR3, PHLDA2, ACOT8, ARF3, ERAP2, INPPL1, GPR176, PDGFRB, UBE2L6, ANKRD44, TRAK2, RUMY1, ASF1B, ITGB3, POMK, ARHGAP29, CCDC149, MAX, PPP1R26, TYW3, LSM14B, SCP2, SERINC2, RCAN3, CTXN1, SLC30A1, DUSP16, GRB7, PLCD3, CA12, SULF2, EFNA4, PIERCE1, TMEM178B, HPRT1, CLSTN1, CECR2, PDE3A, SLC16A6, DENND2B, SLC18B1, LPAR1, TMPPE, CAPN15, IL6R, WDFY2, RUSC2, THSD7A, SFXN2, LOX, NAGA, ATP5PB, PRNP, UBP1, CXCR4, LARS2, NET1, PODXL, HP1BP3, UPRT, AGPAT1, TUFM, CADM1, AP2M1, PLSCR4, KLHL2, ABI2, IWS1, FAM227A, BOD1, C2orf69, EXTL2, FRAT2, SESN3, TBC1D5, RUMY4, AREL1, SGMS1, SLC2A3, MEX3C, VAMP8, EYA1, CDCA7L, USP39, TMEM143, LGR4, AFF4, COPRS, TIMP4, HID1, PTPRE, GPR137C, ZNF710, PXYLP1, FERMT1, GABPA, HKDC1, FOXRED2, PLXNA2, OTULINL, TEF, ENTPD4, RAD17, CDKL5, PPTC7, SRP54, MOSPD2, HNRNPUL2, DNAJC27, PDE4D, BRPF3, MFAP3L, SUSD5, NUDT15, RGS2, STC1, SLC45A3, NR6A1, DMAC2, KIAA1191, GLO1, ST6GALNAC3, PHACTR2, DPY19L1, WSB2, MED21, SELENON, C1orf50, PIK3R1, ASAP3, MAP4K5, NIPA1, ZCCHC10, MARCKSL1, CYTH1, ARPC5, GBE1, AKAP6, GAS2, CBX1, GLYCTK, KMT5C, RASA3, KIRREL1, ENPP4, QDPR, PDF, NSF, ATP6V1B2, RPS6KB2, SLC30A7, CTSO, FCHSD2, SLC30A4, RSF1, SLC39A5, NCEH1, SIPA1L2, FAM114A2, FAM86B1, DNAJB5, WNK4, YY2, UNC119B, TNFRSF1B, SLC26A2, IGSF3, ENOX2, HTR7, MPST, SLC7A5, MTA2, SHOX2, MLKL, C1QBP, GALNT1, PIP4K2C, ALKBH5, ERMP1, NT5E, LEF1, GJB2, NR2F6, ACSS3, CCP110, SLC23A2, ADGRL2, KIAA1549L, EIF4B, PTPN3, CNOT6, YOD1, RFWD3, SFXN1, IDH2, DCAF7, ANAPC15, PCBD1, ZBTB5, MGAT4A, NUP50, LRRC40, ACSS2, TNFSF9, FAT4, P2RX5, ZMAT3, ZNF512B, CASP9, STMN1, HACE1, GCH1, PSEN1, RAB11FIP5, TMEM216, GALNT13, HACD2, POLE3, SLC35D1, CDC50B, PLSCR1, CSPG4, TP53INP1, RBBP5, SLC35G1, CDC42EP2, ZNF362, CROT, CRKL, PLAU, KIF5C, LMNB2, IL17RD, PHF19, RUFY2, DGKH, CCSER2, ACOT11, TAPT1, OSMR, SLC29A3, RAB5IF, AP5M1, FAM20B, SRRM3, TLNRD1, PITHD1, PRICKLE1, ELK3, PEX11B, IFIT3, GPATCH11, RFLNB, CNRIP1, SCAMP4, NTAQ1, CCNDBP1, CHIC1, SLC25A15, FHIP1A, FBXO10, SHISAL1, ZDHHC18, NEB, WDR5, LIAT1, LRRC8A, IDS, LZTFL1, PCSK1N, ALX1, SMAD9, ATP8B2, LMLN, UNG, PTX3, CPEB3, APH1B, CLBA1, CORO1A, C17orf58, PRPF40B, INO80C, PDPK1, HEMK1, AIMP2, PLXNC1, MYLK, SS18L1, SPECC1L, ELMO2, NPW, CHST14, TCTN2, RUSC1, RHOU, OSCP1, SDE2, CHEK1, ALDH9A1, TGFBR3, LATS2, CBFB, CCNA2, STARD7, SHMT2, ARHGAP19
